Gene lists read by software from the paper's tables and supplementary files (Rummagene). Names were converted to human gene symbols, whatever the organism studied; row order is not kept.

Genes (51): AIF1 AIM2 ANXA1 BANK1 BIRC3 CCL5 CD3E CD3G CDK6 CIB1 CLC CRIP1 CST3 CXCR4 EGFL7 FCER2 FCN1 GIMAP7 GNLY HCST HSP90B1 IGFBP7 IL32 IL4R IL7R JCHAIN KLF6 LDHB LGALS1 LYZ MARCKS MNDA MS4A1 MZB1 NKG7 NUCB2 S100A4 S100A6 S100A8 S100A9 SCIMP SERPINB1 SESN1 SOX4 TNFRSF13B TXNDC5 TXNIP TYROBP VCAN VPREB3 YBX3
Column: ADVS-9999-e77980-s002.docx-2-gene

Genes (5): ANXA1 CDK6 CLC SERPINB1 SOX4
Column: ADVS-9999-e77980-s002.docx-4-gene

Genes (10): ACER1 ASAH1 CERS2 CERS3 CERS4 CERS5 CERS6 SMPD1 SMPD2 UGCG
Column: ADVS-9999-e77980-s002.docx-6-Supplementary_Table_4_Top_10_in_network_string_interactions_tsv_ranked_by_MCC_method_1

Genes (16): ETS1 IRF8 JUNB KLF3 LEF1 MAF MEF2C MYBL1 NFATC3 POU2F2 RORA RUNX3 SPIB STAT1 TCF4 TCF7
Column: ADVS-9999-e77980-s002.docx-7-Supplementary_Table_5_top_TFs_in_Bc_5_cells_by_hdWGCNA_analysis_6

Paper: PMC13616311
